Gene lists read by software from the paper's tables and supplementary files (Rummagene). Names were converted to human gene symbols, whatever the organism studied; row order is not kept.

Genes (31): CLYBL, HSD11B1, SAP30BP, PAX7, BTN3A3, CLK3, PIK3R5, TP63, ZFP36L2, RHPN2, UBL7, IRF6, VPS13B, GOSR2, TRAF3IP3, SHROOM3, FOXE1, SYT14, CMSS1, SHTN1, VAX1, FILIP1L, UTP25, ABCA4, THADA, EDC3, CHTF18, BTN3A1, ARID3B, DLG1, NTN1
Column: mmc2.xlsx-Table_S6-Table_S6_Results_of_gene-based_analysis_in_MAiC
Caption: variants that were in strong LD (D′ > 0.8) with the respective lead SNP (**Table S2**)  Document S2. Tables S2, S4, S6–S14, and S16–S19

Genes (29): TRAF3IP3, NTN1, SHTN1, ZFP36L2, DLG1, ARID3B, CHTF18, GOSR2, CMSS1, TP63, FOXE1, VPS13B, HSD11B1, UTP25, EDC3, IRF6, VAX1, SAP30BP, SYT14, CLK3, THADA, PAX7, UBL7, PIK3R5, RHPN2, CLYBL, FILIP1L, ABCA4, SHROOM3
Column: mmc2.xlsx-Table_S6-Unnamed_1
Caption: variants that were in strong LD (D′ > 0.8) with the respective lead SNP (**Table S2**)  Document S2. Tables S2, S4, S6–S14, and S16–S19

Genes (16): PAX7, SHTN1, TFAP2A, ZFP36L2, TP63, CENPX, TRAF3IP3, ABCA4, LIMCH1, THADA, MSX2, TANC2, FOXE1, NTN1, FMN1, ZNF627
Column: mmc2.xlsx-Table_S7-Table_S7_Results_of_gene-based_analysis_in_MAiCEuro
Caption: variants that were in strong LD (D′ > 0.8) with the respective lead SNP (**Table S2**)  Document S2. Tables S2, S4, S6–S14, and S16–S19

Genes (13): TRAF3IP3, ABCA4, PAX7, SHTN1, TANC2, TP63, FOXE1, FMN1, NTN1, THADA, ZFP36L2, ZNF627, TFAP2A
Column: mmc2.xlsx-Table_S7-Unnamed_1
Caption: variants that were in strong LD (D′ > 0.8) with the respective lead SNP (**Table S2**)  Document S2. Tables S2, S4, S6–S14, and S16–S19

Genes (12): MTRR, CDH1, BMP4, BHMT, PRTG, BMPR1B, WNT9B, PLEKHA7, CTNND1, PLEKHA5, AHRR, N4BP2
Column: mmc2.xlsx-Table_S8-Table_S8_Results_of_gene-based_analysis_in_MAiC_for_selected_genes_previously_reported_with_accumulation_of_rare_and_low_frequency_variants; mmc2.xlsx-Table_S8-Unnamed_1
Caption: variants that were in strong LD (D′ > 0.8) with the respective lead SNP (**Table S2**)  Document S2. Tables S2, S4, S6–S14, and S16–S19

Paper: PMC8756534
